Paper: PMC8223001 (part 1 of 6)
Source: Rummagene, which extracts columns of genes from supplementary tables. Genes are given as human symbols even where the study used another organism, and not in the table's order.

Column: Table_1.XLSX-DEGs_in_11_MacaqueBrain_regions-Unnamed_1
Caption: development in macaque, forming a peak around birth (E111-P2 and P2-1Y) (Figure 1E and **Supplementary Table 1**)  Detailed information of DEGs in 11 brain regions of early developmental peak of rhesus macaques  Click here for additional data file
Genes (1299): A2M, ABHD17C, ABHD3, ABTB1, ABTB3, ACACB, ACAT2, ACLY, ACSF2, ACSL1, ACSS1, ACTN2, ACVRL1, ACYP2, ADAM11, ADAMTS1, ADAMTS15, ADAMTS8, ADAMTS9, ADAMTSL1, ADAP2, ADD3, ADGRA1, ADGRE5, ADH4, ADHFE1, ADISSP, ADORA2B, ADORA3, AFAP1L2, AGBL4, AGBL5, AGT, AIFM3, AK5, ALDH1A1, ALDH3B1, ALDOC, ALPL, AMIGO2, ANGPTL6, ANKMY2, ANKRD33B, ANKRD34C, ANLN, ANO2, ANO3, ANTXR2, ANXA1, ANXA11, ANXA2, ANXA6, AOAH, AP1M1, AP3M2, APBB1IP, APLN, APOE, AQP1, ARAP2, ARC, ARF3, ARF6, ARHGAP10, ARHGAP18, ARHGAP26, ARHGAP44, ARHGEF3, ARL1, ARL11, ARL15, ARL9, ARMCX5, ARMCX5-GPRASP2, ARRDC3, ARRDC4, ARSI, ASIC4, ASPH, ASPN, ASTN2, ATP11C, ATP13A4, ATP6V1C1, AUTS2, AVIL, AZIN2, B3GAT1, B3GLCT, BACE2, BACH2, BAMBI, BARX2, BBOX1, BBS9, BCAN, BCAS1, BCL11A, BCL11B, BCL6, BCLAF3, BDH2, BDNF, BEAN1, BHLHE22, BHLHE40, BHLHE41, BMAL2, BRINP2, BRINP3, BTBD3, BUB1, BZW2, C16orf89, C1QC, C1QTNF1, C1orf115, C22orf23, C3, C8orf58, C8orf88, CA10, CA11, CA7, CACFD1, CACNA1G, CACNA1I, CACNB2, CACNG4, CADM2, CADPS2, CALB1, CALB2, CALHM2, CALN1, CAMK2A, CAMK2D, CAMK2N1, CAMK2N2, CAMKK2, CAMSAP3, CAMTA1, CAP2, CAPS2, CAPZA3, CARHSP1, CARTPT, CAV1, CAV2, CAVIN1, CBLN4, CBX6, CCDC110, CCDC112, CCDC158, CCDC184, CCDC3, CCDC71L, CCDC83, CCK, CCN2, CCNA1, CCNY, CCRL2, CD300E, CD36, CD38, CD59, CD6, CD74, CD9, CDC42, CDC42EP4, CDH13, CDH18, CDH20, CDH22, CDH3, CDH8, CDH9, CDK14, CDK5R2, CDKAL1, CDKN1A, CEBPA, CENPV, CFAP100, CFAP46, CFAP47, CFAP58, CFTR, CHDH, CHI3L1, CHN1, CHN2, CHP1, CHRM3, CHRNA2, CHRNA3, CHRNA4, CHST15, CISH, CLDN10, CLEC2L, CLEC5A, CLMP, CMKLR1, CNIH3, CNNM1, CNPPD1, CNRIP1, CNTN6, CNTNAP1, COBL, COL12A1, COL1A1, COL26A1, COL2A1, COL3A1, COL4A1, COL4A2, COL4A6, COLGALT2, COMMD2, COP1, CORO6, COTL1, CPLX1, CPLX2, CPNE2, CPNE6, CPNE7, CPNE9, CPT1A, CPXM2, CRACDL, CREB3L1, CREB3L4, CREBL2, CREM, CRH, CRHBP, CRMP1, CRTAC1, CRY1, CSDC2, CSF1, CSF1R, CSGALNACT1, CSNK1E, CSPG5, CSRNP1, CSRP2, CTSC, CTXN3, CTXND1, CXCL14, CXCR4, CYBB, CYBC1, CYP27C1, CYP46A1, CYRIA, CYSTM1, CYTH4, DAAM1, DACH2, DAP, DBH, DBN1, DBR1, DBX2, DCAF12L2, DCDC2C, DCLRE1B, DCX, DDAH1, DDN, DGKB, DGKG, DGKZ, DHCR7, DHPS, DHRS3, DHX57, DIO2, DIPK1C, DIRAS2, DISP3, DKC1, DLX2, DNASE2B, DNER, DNM1, DOCK5, DOK4, DOK5, DPT, DPYSL2, DPYSL3, DPYSL5, DRAXIN, DRD1, DRD2, DRD3, DSE, DSG3, DUOX1, DUSP3, DUSP7, EBF3, ECE1, ECE2, EDN3, EDNRB, EEF1A1, EFEMP1, EFHD2, EFNA2, EFNA5, EFR3A, EGFL6, EGR1, EGR2, EGR3, EGR4, EHBP1L1, EHD1, EHD3, EIF3L, EIF4E1B, EIF4EBP1, ELMOD1, ELOVL6, EMCN, EMP2, ENC1, ENTPD1, EPAS1, EPC1, EPDR1, EPHA4, EPHB1, EPHB2, EPHX4, ERF, ERI1, ETNPPL, ETS2, ETV5, EVA1A, EVA1C, EXPH5, EXT2, EYA4, FADS3, FAIM2, FAM107A, FAM107B, FAM110B, FAM110C, FAM117B, FAM131A, FAM163B, FAM20A, FAM217B, FAM43A, FAM78A, FAM78B, FAM89A, FAXDC2, FBLIM1, FBLN2, FBLN5, FBLN7, FBN2, FBN3, FBXL17, FBXO30, FBXO33, FBXW9, FCRL3, FDFT1, FERMT1, FES, FEZF2, FFAR4, FGD3, FGF12, FGFR1, FGFR3, FHDC1, FHL2, FIBIN, FKBP10, FKBP7, FMNL1, FMOD, FNDC1, FNDC9, FOSL2, FOXO4, FRMD3, FRMD4B, FRMPD1, FRZB, FSTL4, FSTL5, FUT1, FYB1, GABRA1, GABRA4, GABRA5, GABRD, GABRG1, GAD1, GAL3ST1, GALNTL6, GAREM1, GATM, GCNT2, GCNT4, GDF10, GDF5, GDF9, GFAP, GFRA2, GFY, GIMAP6, GLCE, GLRA2, GLUL, GMIP, GNG2, GNG7, GOLPH3L, GPAT3, GPC2, GPC3, GPC4, GPD1, GPNMB, GPR12, GPR146, GPR153, GPR158, GPR27, GPR34, GPR37L1, GPR6, GPR61, GPR85, GPR88, GPS1, GPSM1, GRAMD1A, GRAMD2B, GREB1, GRHL2, GRIA4, GRID2, GRIK1, GRIN2A, GRIN2D, GRM1, GRM7, GSG1L, GSKIP, GSTK1, GSTM4, GUCY1B1, HAPLN1, HBB, HCN1, HCRTR1, HCRTR2, HDAC2, HES7, HEXB, HFE, HHATL, HILPDA, HLF, HMCN1, HMGCR, HMGCS1, HNRNPA0, HNRNPF, HOXA9, HPCAL4, HPDL, HPGDS, HPSE2, HRK, HS3ST4, HS3ST5, HSDL1, HSDL2, HSPA2, HSPB8, HSPH1, HTR4, ICAM5, ICMT, ID2, IDH1, IFIT1, IFITM10, IGDCC3, IGF2BP1, IGFBP4, IGFBP5, IGIP, IGSF1, IGSF9, IL10RA, IL13RA1, IL16, IL18, IL1RAP, IL1RN, IL34, IL9, ING1, INKA2, INSYN2A, INTS4, IP6K2, IPCEF1, IPO13, IQSEC1, IRF8, ISLR, ISLR2, ITGA9, ITGB2, ITGB5, ITPKA, ITPRIPL2, IVNS1ABP, JDP2, JMJD6, JPT1, JUP, KANSL2, KATNA1, KCNA1, KCNAB1, KCNAB2, KCNC2, KCNG3, KCNG4, KCNH5, KCNH8, KCNIP2, KCNIP3, KCNJ10, KCNJ3, KCNJ5, KCNJ9, KCNK1, KCNK10, KCNK17, KCNK2, KCNQ4, KCNS1, KCNS2, KCNS3, KCTD12, KCTD14, KCTD16, KDM1A, KDM5B, KHDRBS1, KIAA0408, KIAA1217, KLF9, KLHDC3, KLHDC8A, KLHL1, KLHL13, KLHL14, KLHL7, KRT1, KRT5, L3MBTL3, L3MBTL4, LAMP3, LAMP5, LANCL2, LANCL3, LAYN, LBR, LDB3, LDLRAP1, LEMD1, LGALS3, LGI1, LGI2, LGI3, LGI4, LGR6, LHFPL1, LHFPL6, LHX2, LIMS2, LIN7A, LITAF, LIX1, LMO3, LMO7, LOXL1, LOXL2, LPAR2, LPL, LRATD1, LRP11, LRRC1, LRRC14B, LRRC32, LRRC38, LRRC3B, LRRC4C, LRRC53, LRRC75B, LRRC8C, LRRD1, LRRK1, LRRN3, LRRTM4, LTC4S, LURAP1L, LUZP2, LYPD6, LYPLAL1, LYZ, MACO1, MACROH2A2, MAG, MAGED1, MAGED2, MALRD1, MAN1C1, MANSC1, MAOB, MAP2K1, MAP3K5, MAP4, MAP6, MAP7, MAPK13, MARCKSL1, MAST3, MATCAP1, MATN2, MB21D2, MBOAT1, MBP, MCHR1, MCMBP, MCOLN3, MCU, MCUB, MCUR1, MED17, MED20, MED29, MEIS2, MELTF, MEPE, MESD, METAP1, METTL9, MEX3A, MFAP2, MFAP3L, MGLL, MGP, MGST2, MICAL2, MICALL1, MKNK1, MLLT3, MLXIPL, MMP24, MMP25, MOBP, MPP1, MPP7, MR1, MRAP2, MRC1, MSRB3, MTFR1, MTSS1, MTUS1, MVB12A, MYC, MYCL, MYCN, MYH8, MYLIP, MYO16, MYO3B, MYRIP, NACC2, NAGK, NAGS, NALCN, NAPB, NCALD, NCAPH, NCEH1, NCF2, NCKAP1L, NDRG2, NDRG3, NEBL, NECAB2, NEFL, NEUROD1, NEUROD6, NEUROG2, NFATC1, NFE2L3, NFIB, NGEF, NHERF1, NHLH2, NINL, NIPAL1, NIPAL3, NIPSNAP1, NIPSNAP3A, NKAIN1, NKAIN2, NKIRAS2, NLGN1, NLK, NMT2, NNAT, NPAS3, NPNT, NPPA, NPTX1, NPTX2, NPTXR, NPY2R, NQO1, NR0B1, NR1D1, NR1D2, NR4A1, NR4A2, NRBP1, NRCAM, NREP, NRGN, NRN1, NRSN1, NRXN3, NSG1, NT5DC2, NT5E, NTNG1, NTS, NTSR1, NTSR2, NUP88, NUP93, NXPH1, OAF, OBI1, OCA2, OCIAD2, OGDHL, OLFM1, OLFM3, OLIG2, OMG, OPN3, OPRK1, ORAI1, OSTF1, OTX1, OVOL2, OXGR1, P2RY1, PACS1, PACSIN3, PADI2, PAK1, PAK6, PAM, PAMR1, PAPLN, PARD6G, PARM1, PARP6, PCDH7, PCDHB12, PCDHGA5, PCP4L1, PCSK1, PDE1B, PDE7B, PDE8A, PDE8B, PDGFA, PDGFB, PDGFC, PDGFD, PDK2, PDK3, PDLIM1, PDPN, PDYN, PDZRN3, PENK, PER1, PER2, PER3, PEX11A, PEX5L, PFKFB4, PFKP, PGCKA1, PGD, PHETA1, PHGDH, PHKG1, PHOSPHO1, PIK3R1, PIK3R3, PIMREG, PIP4K2A, PIP5K1B, PIRT, PITPNA, PJA1, PKHD1, PKP1, PKP4, PLA2G5, PLAT, PLCB1, PLCB4, PLCD3, PLCH1, PLK3, PLLP, PLN, PLPP3, PLPPR2, PLPPR3, PMP2, PNCK, PNMA2, PNMA5, PNMA8B, PNOC, PODNL1, POSTN, PPARGC1B, PPEF2, PPFIBP1, PPM1G, PPP1R14B, PPP1R14C, PPP1R1B, PPP1R3C, PPP3CA, PRCD, PREX1, PRKCD, PRKN, PRLR, PRNP, PROM1, PRPSAP2, PRR5L, PRSS12, PRSS23, PSRC1, PTAFR, PTGDR2, PTGER3, PTH2, PTHLH, PTK2B, PTK7, PTPN13, PTPN3, PTPRT, PXYLP1, PYCR1, PYGM, PYROXD2, QPCT, R3HDM1, RAB10, RAB29, RAB2B, RAB37, RALGDS, RAP1GAP, RAPGEF4, RARB, RASAL1, RASD2, RASGEF1A, RASGRF2, RASGRP1, RASGRP2, RASL10B, RASL12, RASSF2, RASSF5, RBBP8, RBM20, RBM6, RBMX, RCAN2, RCL1, REPS2, RERGL, RFX4, RGR, RGS14, RGS20, RGS4, RHBDL1, RHBDL3, RHOBTB1, RIMS4, RIOX2, RIT1, RLBP1, RNASE6, RNF122, RNF152, RNF19B, RNF2, ROBO1, ROGDI, ROR1, RPH3A, RPL4, RPS6KA4, RRP36, RSPO2, RSPRY1, RUBCNL, RUVBL1, RXRG, S100A1, S100A16, S100A4, S100B, S1PR1, SAMD14, SAMD4A, SAMD5, SAP130, SARM1, SASH3, SATB1, SBK1, SCGB3A2, SCML2, SCN1B, SCN5A, SCN9A, SCUBE3, SDC2, SDC3, SDC4, SDR16C5, SDS, SEC14L2, SELENOP, SELPLG, SEMA3B, SEMA3F, SEMA4G, SEMA5B, SENP8, SERHL2, SERINC2, SERPINB5, SERPINE3, SERPINF1, SERTM1, SESN1, SFPQ, SFRP5, SGCG, SH2B2, SH2D4B, SH2D5, SH3BP1, SH3BP2, SH3BP4, SH3RF3, SHC4, SHF, SHFL, SHISA2, SHISA8, SHISAL2B, SHKBP1, SHTN1, SIAH3, SIDT1, SKAP2, SLC10A4, SLC12A5, SLC13A5, SLC15A2, SLC1A2, SLC20A2, SLC24A2, SLC24A3, SLC25A18, SLC25A20, SLC25A37, SLC25A45, SLC25A48, SLC26A11, SLC29A2, SLC2A13, SLC2A3, SLC2A5, SLC2A8, SLC30A3, SLC32A1, SLC35F2, SLC35F3, SLC37A1, SLC38A3, SLC39A12, SLC39A6, SLC44A3, SLC47A1, SLC4A4, SLC52A2, SLC5A2, SLC60A1, SLC6A17, SLC6A2, SLC7A2, SLC7A4, SLC9A5, SLC9A9, SLCO1C1, SLCO5A1, SMAD3, SMAP2, SMARCE1, SMIM10, SMIM43, SMPD1, SMPD3, SMYD5, SNAP25, SNCG, SNTB1, SNTG2, SNX7, SNX8, SOD2, SORCS1, SORL1, SOSTDC1, SOWAHC, SOX11, SOX12, SOX4, SP140L, SPAG6, SPARC, SPARCL1, SPATA6L, SPATS2L, SPIN4, SPOCK2, SPOCK3, SPON1, SPON2, SPRYD7, SPTSSB, SQLE, SRMS, SRP68, SRPX, SRPX2, SSPN, SST, SSTR1, SSTR3, ST18, ST3GAL6, ST6GAL1, ST6GALNAC5, ST7, ST8SIA2, ST8SIA3, STAC, STAT1, STC1, STK32B, STK39, STMN1, STMN2, STRN4, STT3B, STXBP6, SULF1, SULF2, SULT1E1, SUSD3, SUSD4, SYBU, SYN2, SYNE2, SYNM, SYNPO, SYT1, SYT13, SYT17, SYT2, SYT4, SYTL2, TAF7L, TAFA1, TAGLN3, TAMALIN, TAPBPL, TAS1R1, TASL, TBR1, TBXAS1, TCFL5, TCN2, TDRD6, TEF, TEKT1, TENM1, TENT5A, TES, TESPA1, TEX10, TGFB3, THBD, THBS1, THEM5, THNSL1, THRB, THSD4, TIFA, TIGD3, TIMD4, TIMP3, TKTL1, TLCD3A, TLCD3B, TLR4, TMBIM1, TMCO6, TMEFF2, TMEM108, TMEM117, TMEM131L, TMEM132D, TMEM144, TMEM171, TMEM233, TMEM236, TMEM266, TMEM273, TMEM35A, TMEM38A, TMEM51, TMEM52, TMOD1, TMSB15A, TMT1B, TNFRSF11A, TNFRSF1B, TNFSF10, TNFSF13B, TNFSF4, TNNI3K, TNNT2, TOLLIP, TOM1, TOX, TP53, TP53I11, TPD52L1, TPM2, TRAF1, TRAF4, TREML1, TRH, TRHDE, TRIM13, TRIM22, TRIM28, TRIM62, TRIM67, TRIM7, TRIOBP, TRIP13, TSKU, TSPAN14, TSPAN15, TSPAN18, TSPYL2, TST, TTC27, TTC39B, TTI2, TTYH2, TUBA1C, TUBA4A, TUBB1, TUBB3, TUNAR, TWIST1, TYRP1, UBE2R2, UBTD2, UCK2, UNC5C, UQCC1, UQCRB, USHBP1, USP2, USP43, UST, VAMP1, VAMP2, VASH2, VEPH1, VPS72, VRK1, VSIG4, VSNL1, VSTM2L, VTA1, VWA5B2, VWC2, VWC2L, VXN, WDR6, WDR7, WDR76, WFS1, WLS, WNT10B, WNT4, WNT6, WSCD1, WSCD2, XK, XPR1, XRCC5, YBX2, YPEL2, ZBED5, ZBTB7B, ZC3H8, ZCCHC12, ZDHHC14, ZDHHC2, ZDHHC22, ZDHHC23, ZFP36L1, ZFP36L2, ZFP69, ZFPM2, ZFR2, ZMAT3, ZNF250, ZNF282, ZNF3, ZNF34, ZNF365, ZNF385A, ZNF512, ZNF586, ZNF627, ZNF639, ZNF671, ZNF831, ZPBP, ZSCAN2, ZSCAN9

Column: Table_1.XLSX-DEGs_in_11_MacaqueBrain_regions-Unnamed_6
Genes (1671): A2M, ABCB1, ABHD6, ABI3BP, ABLIM1, ABLIM2, ABTB3, ACACB, ACAD9, ACAT2, ACE2, ACHE, ACLY, ACSBG1, ACSL1, ACSM5, ACSS3, ACTA2, ACTL6B, ACTN2, ACYP2, ADAM11, ADAMTS1, ADAMTS14, ADAMTS15, ADAMTS18, ADAMTS3, ADAMTS6, ADAMTS8, ADAMTSL1, ADAP2, ADARB1, ADCY1, ADCYAP1, ADCYAP1R1, ADD3, ADGRA3, ADISSP, ADNP, ADORA2B, ADPRHL1, AFAP1L2, AFF1, AFG2B, AGBL4, AGBL5, AGO4, AGT, AHCYL1, AHNAK2, AIFM3, AK5, ALAS2, ALCAM, ALDH1A1, ALDH1L1, ALDOC, ALK, ALOXE3, ALPK1, AMIGO1, AMOTL2, ANGPT1, ANKMY2, ANKRD13A, ANKRD33B, ANKRD34C, ANKS6, ANO1, ANO3, ANP32A, ANXA1, ANXA11, ANXA4, ANXA6, AP3M2, APBB1IP, APLN, APOE, AQP1, ARAP2, ARC, ARF3, ARF6, ARHGAP10, ARHGAP15, ARHGAP26, ARHGAP28, ARHGAP31, ARHGAP33, ARHGAP44, ARHGEF17, ARHGEF3, ARL9, ARMCX5, ARMCX5-GPRASP2, ARMCX6, ARRDC3, ARVCF, ARX, ASIC1, ASIC4, ASPHD1, ASPHD2, ASPN, ASTN2, ASXL1, ATG13, ATP11C, ATP13A4, ATP2B4, ATP6V0A1, ATP6V1B2, ATP6V1C1, ATRNL1, AUTS2, AZIN2, B3GAT1, B3GNT5, BACE2, BACH2, BAIAP2, BARX2, BBS9, BCAN, BCAR3, BCAS1, BCL11B, BCL2L2, BCL6, BCL7A, BCLAF3, BDH2, BDNF, BEND6, BHLHA15, BHLHE22, BHLHE40, BHLHE41, BIN2, BMAL2, BMP3, BMPER, BNIP5, BOLA3, BRAP, BRINP1, BRINP2, BRINP3, BTBD3, BZW2, C16orf89, C1QC, C1R, C1orf115, C22orf23, C2CD2L, C2orf68, C3, C3orf80, C8B, C8orf58, CA10, CA11, CA7, CAB39L, CABLES1, CABLES2, CACFD1, CACNA1G, CACNA1I, CACNA1S, CACNB2, CACNG4, CADM2, CADPS2, CALB1, CALCR, CALHM2, CAMK2A, CAMK2D, CAMK2N1, CAMKK2, CAMSAP3, CAP2, CAPRIN1, CARD10, CARHSP1, CARTPT, CASP5, CAV1, CBLB, CBLN4, CBX6, CBX8, CCDC112, CCDC13, CCDC141, CCDC158, CCDC175, CCDC179, CCDC28A, CCDC3, CCDC71L, CCDC81, CCDC83, CCDC91, CCK, CCM2L, CCN2, CCNY, CCT5, CD244, CD300E, CD302, CD34, CD36, CD3D, CD59, CD74, CDC42EP4, CDH13, CDH18, CDH2, CDH22, CDH3, CDH6, CDH7, CDH9, CDK14, CDK20, CDKAL1, CDKN1A, CELF4, CEMIP, CENPV, CEP120, CERK, CFAP46, CFAP95, CHDH, CHI3L1, CHL1, CHN1, CHP1, CHPT1, CHRM3, CHRNA2, CHRNA3, CHRNA4, CHRNB3, CISH, CLDN10, CLDN11, CLEC14A, CLEC4D, CLEC5A, CLIC4, CLMP, CLSTN1, CLSTN2, CMKLR1, CMTM7, CMYA5, CNNM1, CNOT2, CNOT4, CNOT6, CNPPD1, CNTN6, CNTNAP1, COBL, COBLL1, COL14A1, COL26A1, COL4A1, COL4A2, COL5A3, COL6A3, COLGALT2, CORIN, CORO6, COTL1, COXFA4L2, CPLX1, CPNE2, CPNE5, CPNE6, CPNE7, CPNE9, CRACDL, CREB3L4, CRH, CRHBP, CRISPLD2, CRMP1, CROT, CRTAC1, CRY1, CRYAB, CRYM, CSDC2, CSF1, CSF1R, CSK, CSNK1E, CSPG5, CSRNP1, CSRP2, CTBS, CTNND2, CTPS2, CTSC, CTSV, CTTNBP2NL, CTXN3, CTXND1, CXCL14, CXCR4, CXXC4, CYBB, CYLD, CYP1A1, CYP20A1, CYP26B1, CYP27C1, CYRIA, CYSLTR1, CYSLTR2, CYTH4, CYTIP, DAAM1, DAB1, DAB2, DACH2, DACT1, DBN1, DBP, DBX2, DCAF11, DCAF12L2, DCAF6, DCLK3, DCX, DDHD2, DDIT3, DDN, DDX1, DECR1, DEFB119, DEGS2, DENND2A, DERL1, DGKB, DGKD, DGKG, DGKZ, DHCR7, DHX57, DIAPH1, DIO2, DIPK1C, DKK3, DLEU7, DLG3, DLG4, DLX1, DLX2, DLX5, DMAC2L, DMBT1, DMGDH, DNAJB13, DNAJC30, DNAJC5G, DNER, DNM1, DNMT3B, DOCK2, DOCK8, DOK4, DOT1L, DPP10, DPP4, DPP6, DPYD, DPYS, DPYSL2, DPYSL3, DPYSL5, DRAXIN, DRC1, DRD1, DRD2, DROSHA, DSC2, DSG3, DUSP3, DUSP4, DUSP7, DYNC1I1, DYNLT1, EBF3, ECE1, ECM2, EDN3, EDNRA, EDNRB, EEF1A1, EEIG1, EFEMP1, EFHD2, EFL1, EFNB2, EFNB3, EFR3A, EGFR, EGLN3, EGR1, EGR2, EGR3, EGR4, EHD1, EHD3, EIF4EBP1, ELF2, ELL2, ELOA, ELOVL6, EMCN, ENC1, ENGASE, ENOX2, ENPP2, ENPP4, ENPP5, ENPP6, ENTPD1, EOGT, EPAS1, EPB41, EPB41L4B, EPC1, EPDR1, EPHA3, EPHB1, EPHB2, ERC1, ERG, ERLEC1, ETFDH, ETNPPL, ETS2, ETV5, EVA1A, EXPH5, EXT2, EZH2, EZR, F12, F13A1, FAABTP, FADS3, FAIM2, FAM107B, FAM110B, FAM117B, FAM131A, FAM162A, FAM20A, FAM43A, FAM53C, FARP1, FAXDC2, FBLIM1, FBLN1, FBLN2, FBLN5, FBLN7, FBN3, FBP1, FBXL17, FBXO30, FBXO33, FBXO34, FBXO9, FCER1A, FCHSD1, FCHSD2, FCRL3, FDFT1, FDXACB1, FERMT1, FEZF2, FFAR4, FGD3, FGF1, FGF11, FGF12, FGFR1, FGFR3, FHDC1, FHL2, FIBIN, FKBP7, FLRT3, FMNL1, FMOD, FNBP1L, FNDC9, FOLR2, FOS, FOXG1, FOXO4, FOXP1, FRMD3, FRMD4B, FRMPD1, FRZB, FYB1, FZD5, FZD6, FZR1, GABPB1, GABRA1, GABRA3, GABRA5, GABRD, GAD1, GAD2, GADD45A, GADD45G, GALNT16, GALNT9, GALNTL6, GAREM1, GAS2L2, GATA2, GCFC2, GCLC, GCNT2, GCNT4, GDF10, GDF11, GDF5, GDF9, GEMIN5, GFAP, GFRA1, GFRA2, GFRA3, GFY, GIMAP4, GIMAP6, GLRA2, GLT1D1, GLUL, GMIP, GMPR, GNG2, GNG7, GOLM1, GPC1, GPC2, GPC5, GPD1, GPM6B, GPNMB, GPR12, GPR135, GPR146, GPR153, GPR155, GPR158, GPR161, GPR173, GPR176, GPR27, GPR3, GPR34, GPR37L1, GPR6, GPR61, GPR68, GPR85, GPRIN1, GPRIN2, GPSM1, GRAMD1C, GRAMD2B, GRHL2, GRIA1, GRIA4, GRIK1, GRIN2A, GRIN2C, GRIP1, GRM7, GRM8, GSKIP, GSPT2, GUCY1A1, GUCY1B1, HAPLN1, HBB, HBEGF, HCN1, HDAC2, HEMK2, HEPH, HES6, HES7, HEXB, HEXIM1, HEY1, HHAT, HHATL, HLF, HMCN1, HMGCR, HMGCS1, HMGN4, HNRNPA0, HNRNPF, HNRNPH3, HP1BP3, HPCAL4, HPDL, HPGDS, HR, HRK, HS3ST1, HSD17B6, HSDL1, HSDL2, HSPA2, HSPB3, HSPB6, HSPB8, HTR2A, HYAL2, HYLS1, IBTK, ICAM5, ICMT, ID3, IDH1, IFI16, IFIT1, IFIT5, IGDCC3, IGF1, IGF2BP2, IGFBP5, IGFBPL1, IGIP, IGSF1, IGSF3, IGSF9, IL10RA, IL13RA1, IL17RD, IL1R1, IL1RAPL2, IL33, IL34, IL4R, ILF3, ING1, INHBA, INKA2, INPP4B, INPP5A, INPP5J, INSYN2A, INTS8, INTS9, IP6K2, IPCEF1, IQSEC1, IQSEC2, IRF8, IRS2, ISLR2, ISM1, ITGA6, ITGAM, ITGB5, ITM2A, ITM2C, ITPKA, ITPR1, ITPR2, ITPRIPL1, IVNS1ABP, JADE2, JADE3, JCAD, JDP2, JMJD6, JPT1, JUNB, JUP, KANK1, KANK2, KANSL3, KATNA1, KCNA1, KCNA4, KCNAB1, KCNAB2, KCNB1, KCNC2, KCND1, KCND2, KCNF1, KCNH8, KCNIP2, KCNIP3, KCNIP4, KCNJ10, KCNJ3, KCNJ4, KCNJ5, KCNJ9, KCNK1, KCNK10, KCNK12, KCNK2, KCNK3, KCNN1, KCNS1, KCNS2, KCNS3, KCTD10, KCTD12, KCTD15, KCTD16, KCTD8, KDM1A, KDM4B, KDM5B, KDM6B, KIAA0408, KIAA0586, KIAA1217, KIDINS220, KIF21B, KIT, KLF10, KLF15, KLF7, KLF9, KLHL1, KLHL13, KLHL4, KLHL7, KLHL9, KLRF1, KMO, KRT222, KRT5, KRT77, L3MBTL3, L3MBTL4, LAMP3, LAMP5, LANCL2, LBR, LCP1, LCP2, LDB3, LDLRAD3, LGI1, LGI3, LGI4, LGR6, LHFPL6, LIMS2, LINGO2, LIPA, LIPC, LIPJ, LMBR1L, LMCD1, LMNB1, LMO2, LONRF1, LOXL2, LOXL3, LPAR2, LPL, LRIG1, LRMDA, LRP11, LRRC1, LRRC3, LRRC32, LRRC38, LRRC4C, LRRC53, LRRC75B, LRRD1, LRRK1, LRRK2, LRRTM4, LTBP1, LUZP2, LYN, LYVE1, MACROH2A2, MAF, MAGED1, MAGED2, MAGEL2, MAGOHB, MAL, MAL2, MAML3, MAOA, MAOB, MAP2K1, MAP3K19, MAP3K5, MAP4, MAP4K5, MAP6, MAP7, MAPK8, MAPK9, MARCKSL1, MAS1, MAST2, MAST3, MATCAP1, MATCAP2, MATK, MATN2, MB21D2, MBNL1, MBP, MC1R, MCFD2, MCHR1, MCMBP, MCOLN3, MCU, MCUB, MDFI, MED17, MED29, MEF2C, MEF2D, MEGF11, MEIS2, MEOX1, MEPE, MERTK, METAP1, MEX3A, MFAP2, MGLL, MICAL2, MICALL1, MKRN3, MLC1, MLLT3, MLXIPL, MMP14, MMP24, MMP25, MN1, MOBP, MORC2, MPP1, MPP7, MPPED1, MPZL3, MRC1, MRPS30, MRTFB, MSRB3, MTFR1, MTO1, MTSS1, MTURN, MTUS1, MVP, MX1, MYB, MYBPC1, MYC, MYCL, MYCN, MYCT1, MYD88, MYH8, MYLIP, MYLK, MYO16, MYO7A, MYRIP, N4BP2L1, NACC2, NAGK, NALCN, NALF2, NANP, NCALD, NCAM1, NCAM2, NCAN, NCAPH, NCEH1, NCF2, NCKAP1L, NCOA1, NCOA5, NCOA7, NCOR2, NDP, NDRG2, NDRG3, NEBL, NECAB2, NEDD9, NEFL, NEFM, NEK11, NEO1, NET1, NETO1, NEUROD1, NEUROG2, NFATC1, NFE2L3, NGEF, NGFR, NHERF1, NHLH1, NHSL1, NIBAN2, NINJ1, NINL, NIPAL3, NIPSNAP1, NKAIN1, NKAIN2, NKD1, NKIRAS2, NLK, NMRK1, NMT1, NOD2, NPAS2, NPNT, NPS, NPTX1, NPTX2, NPTXR, NPY1R, NR1D1, NR1D2, NR3C1, NR4A1, NRAS, NRCAM, NREP, NRGN, NRN1, NRP2, NRSN1, NRXN1, NRXN3, NSG1, NT5DC2, NT5E, NTNG1, NTRK2, NTSR1, NTSR2, NUAK1, NUCB2, NUP88, NUP93, NVL, NXN, NYNRIN, OAF, OBI1, OCA2, OGDHL, OLFM1, OLFM3, OLIG2, OMG, OPALIN, OPN3, OPRK1, OSGIN2, OSTF1, OTOF, OTOS, OTULINL, OVOL2, OXSR1, P2RX7, P2RY1, PA2G4, PABIR2, PABPC4, PACS2, PACSIN3, PADI2, PAK1, PAK6, PALMD, PAM, PAMR1, PAPLN, PAQR6, PAQR7, PARD6G, PARM1, PARP12, PARP14, PATZ1, PBRM1, PBXIP1, PCDH9, PCDHB12, PCED1B, PCP4L1, PCSK1, PCSK2, PDE10A, PDE1B, PDE2A, PDE7B, PDE8B, PDGFB, PDGFC, PDK3, PDP1, PDYN, PDZRN3, PEG10, PELI1, PENK, PER1, PER2, PER3, PEX11A, PEX5L, PFKP, PGCKA1, PGD, PGGHG, PGM5, PHACTR2, PHETA1, PHYHIP, PI15, PI4K2A, PIK3IP1, PIK3R1, PIK3R3, PIM3, PIMREG, PIP4K2C, PIP5K1B, PITPNA, PJA1, PKIA, PKN1, PKNOX1, PKP1, PKP4, PLA2G5, PLAT, PLCB1, PLCB2, PLCB4, PLCD3, PLCH1, PLCL2, PLEKHB1, PLEKHG2, PLEKHG7, PLK2, PLP1, PLPP4, PLPPR3, PLS3, PLXDC1, PLXNC1, PLXND1, PMEPA1, PMP22, PNCK, PNMA2, PNMA5, PODN, POLDIP3, POLR1E, POLR2C, POSTN, POU2F3, POU3F2, PPARD, PPARGC1A, PPARGC1B, PPEF1, PPFIBP1, PPIP5K1, PPM1H, PPP1R14B, PPP1R1B, PPP1R3C, PPP3CA, PPT1, PRELP, PREX2, PRICKLE2, PRKCB, PRKG1, PRKN, PRMT1, PRNP, PROM1, PROX1, PRPSAP2, PRR29, PRRC1, PRSS12, PRSS23, PSRC1, PTAFR, PTBP1, PTBP2, PTCHD1, PTER, PTGER3, PTH2R, PTHLH, PTK2B, PTK7, PTPN13, PTPN3, PTPRA, PTPRJ, PTPRM, PTPRO, PTPRT, PTX3, PUM3, PYGM, QTMAN, R3HDM1, RAB26, RAB3B, RAB6B, RAI14, RAMP3, RANBP17, RANBP3L, RAP1GAP, RAPGEF4, RASAL1, RASD2, RASGEF1A, RASGRF2, RASGRP1, RASGRP2, RASL10B, RASL11B, RASL12, RASSF2, RASSF5, RBFOX3, RBM12, RBM20, RBM6, RBMX, RCAN2, RCE1, RELB, REPS2, RERGL, RGMA, RGR, RGS13, RGS14, RGS18, RGS20, RGS4, RGS5, RGS8, RHBDL1, RHBDL3, RHO, RHOBTB1, RHOBTB2, RHOBTB3, RHPN2, RIMKLB, RIMS2, RIMS4, RIOX2, RIPPLY2, RIT1, RND3, RNF112, RNF122, RNF144B, RNF146, RNF152, RNF19A, RNF43, ROBO1, ROCK2, RPH3A, RPL4, RPRM, RPS6KA2, RPS6KA4, RRAGD, RRP36, RSBN1, RSPO2, RSPO3, RSPRY1, RTN4, RUNDC3B, RUNX1T1, RUSC1, RUVBL1, RXRG, S100A16, S100B, SACM1L, SAMD14, SAMD5, SAMD9L, SASH3, SATB2, SAXO6, SCAMP5, SCAPER, SCGN, SCMH1, SCN1B, SCN8A, SCN9A, SCUBE1, SCUBE3, SDC2, SDC3, SDC4, SDR16C5, SDS, SELENOM, SELENOP, SELPLG, SEMA3B, SEMA3F, SEMA4F, SEMA4G, SEMA5A, SEMA6A, SEMA6C, SERPINF1, SERTM1, SESN1, SF3B3, SFPQ, SFXN3, SGF29, SGSM1, SH2D4B, SH2D5, SH3BP2, SH3GLB1, SH3RF3, SHF, SHFL, SHISAL2B, SHTN1, SIAH3, SIDT1, SIPA1L1, SIPA1L2, SLA, SLAIN2, SLC10A4, SLC12A5, SLC13A5, SLC15A2, SLC18A3, SLC1A1, SLC1A2, SLC1A4, SLC1A6, SLC20A2, SLC22A3, SLC24A2, SLC24A3, SLC25A16, SLC25A18, SLC25A22, SLC25A48, SLC26A11, SLC29A2, SLC2A13, SLC2A3, SLC2A5, SLC2A6, SLC30A3, SLC32A1, SLC35A2, SLC35D2, SLC35F2, SLC35F3, SLC38A3, SLC39A12, SLC39A6, SLC41A3, SLC47A1, SLC4A4, SLC4A5, SLC5A2, SLC60A1, SLC6A1, SLC6A11, SLC6A15, SLC6A17, SLC6A2, SLC6A7, SLC7A11, SLC7A2, SLC7A4, SLC7A8, SLC9A5, SLC9A9, SLCO1C1, SLCO2B1, SLCO5A1, SLF1, SLIRP, SLIT3, SLITRK1, SMAD3, SMAP2, SMARCA2, SMIM43, SMPD3, SMYD5, SNAP25, SNAP91, SNCG, SNPH, SNX7, SNX8, SOD2, SORCS1, SORL1, SOSTDC1, SOWAHC, SOX10, SOX11, SOX12, SOX13, SOX4, SPAG6, SPARC, SPARCL1, SPATS2L, SPECC1L, SPIN4, SPINK2, SPOCK2, SPON1, SPON2, SPRED1, SPTSSB, SPX, SQLE, SRGAP1, SRGAP2, SRGN, SRP68, SRPK3, SRPRA, SSPN, SST, SSTR1, SSTR3, ST18, ST3GAL6, ST6GAL1, ST6GALNAC5, ST8SIA2, ST8SIA3, ST8SIA4, STAC, STAMBPL1, STARD13, STAT1, STC2, STIM1, STK10, STK3, STK32B, STMN1, STMN2, STRA6, STX3, STXBP4, SULF1, SULT1E1, SULT4A1, SUMF2, SUSD4, SUSD5, SV2B, SVEP1, SYBU, SYN2, SYNDIG1L, SYNE2, SYNGR3, SYNPO, SYT1, SYT12, SYT13, SYT17, SYT4, SYTL2, SYTL4, TAC3, TACC1, TAF4B, TAF7L, TAFA1, TAFA2, TAGLN2, TAL2, TAMALIN, TAPT1, TAX1BP1, TBC1D16, TBR1, TBX18, TCEA3, TCF4, TCFL5, TCN2, TCP1, TDP1, TDRD3, TEF, TEK, TEKT3, TES, TESC, TESPA1, TEX10, TEX11, TG, TGFB3, TGFBI, TGFBR3, THAP2, THBD, THRB, THSD7B, TIGAR, TIGD1, TIGD2, TIGD3, TIMD4, TIMP3, TINAGL1, TIPARP, TLN2, TLR4, TMBIM1, TMCO4, TMED4, TMEM100, TMEM117, TMEM125, TMEM131L, TMEM132C, TMEM132D, TMEM184B, TMEM200C, TMEM255B, TMEM35A, TMEM38A, TMEM51, TMEM52, TMEM80, TMOD1, TMSB15A, TMT1A, TMT1B, TMTC1, TNFRSF11A, TNFRSF1A, TNFRSF1B, TNFSF10, TNFSF13B, TNNT2, TNPO1, TNPO3, TOLLIP, TOP2B, TOX, TOX3, TP53I11, TPBGL, TPCN1, TPD52L1, TPST1, TRAF1, TRAF4, TRH, TRHDE, TRIB2, TRIM13, TRIM2, TRIM24, TRIM28, TRIM36, TRIM38, TRIM62, TRIM67, TRIP4, TRMT5, TRNAU1AP, TRPC4, TRPC7, TRPM2, TSHZ2, TSKU, TSPAN14, TSPAN18, TSPAN6, TSPYL2, TST, TTC27, TTC39B, TTC39C, TTC7B, TUBA1C, TUBA4A, TUBB1, TUBB3, TUNAR, TWIST1, TXNRD3, UBE2E3, UBE2R2, UGT8, UMAD1, UNC13C, USP2, USP3, USP39, USP43, USPL1, UTRN, VANGL2, VASH1, VASH2, VAV2, VCAM1, VCAN, VGF, VIPAS39, VIPR2, VPS28, VPS37B, VPS72, VRK1, VSIG4, VSNL1, VTA1, VWC2, VWC2L, VWDE, VXN, WASL, WDR48, WDR7, WFIKKN2, WFS1, WIZ, WNK3, WNT10A, WNT10B, WNT16, WNT4, WNT6, WNT9A, WSCD1, WSCD2, WWC1, XCL1, XKR7, XPC, XPR1, XRCC5, XXYLT1, YBX2, YPEL2, YPEL4, ZBED5, ZBTB34, ZBTB46, ZBTB7A, ZBTB7B, ZBTB7C, ZCCHC12, ZCCHC18, ZCCHC3, ZCCHC8, ZDHHC14, ZDHHC18, ZDHHC2, ZDHHC22, ZDHHC23, ZEB2, ZFP2, ZFP36L2, ZFP69, ZFYVE28, ZMAT3, ZMAT4, ZMYM4, ZNF248, ZNF250, ZNF256, ZNF282, ZNF3, ZNF317, ZNF319, ZNF345, ZNF346, ZNF365, ZNF385A, ZNF385B, ZNF398, ZNF461, ZNF512, ZNF528, ZNF536, ZNF570, ZNF586, ZNF596, ZNF627, ZNF639, ZNF648, ZNF660, ZNF711, ZNF831, ZNF836, ZNF84, ZSCAN2, ZSCAN9
